Paper: PMC9576598
Gene lists read by software from the paper's tables and supplementary files (Rummagene). Names were converted to human gene symbols, whatever the organism studied; row order is not kept.

Column: 41417_2022_467_MOESM21_ESM.xls-Sample_Setup-Unnamed_6; 41417_2022_467_MOESM21_ESM.xls-Amplification_Data-Unnamed_2; 41417_2022_467_MOESM21_ESM.xls-Results-Unnamed_4; 41417_2022_467_MOESM21_ESM.xls-Sheet1-Unnamed_0
Caption: Dataset 6
Genes (7): NRCAM BMP2 TET1 GAPDH CCN4 ITGA10 PGR
